Source: Rummagene, which extracts columns of genes from supplementary tables. Genes are given as human symbols even where the study used another organism, and not in the table's order.

Genes (11): G6PC1, ACTA2, FN1, COL3A1, PC, PCK1, COL1A1, ACTB, COL4A1, FBP1, VIM
Column: 18_2026_6310_MOESM1_ESM.docx-0-Gene

Paper: PMC13586131
